Source: Rummagene, which extracts columns of genes from supplementary tables. Genes are given as human symbols even where the study used another organism, and not in the table's order.

Genes (8): ASXL1 BCOR CALR CEBPA DNMT3A ETV6 FLT3 IDH1
Column: alm-43-4-328-supple3.pdf-0-Unnamed_0
Caption: diagnostic panel testing stored in our institution’s internal database in the last 4 years (**Supplemental Data Table S1**)

Genes (8): IDH2 JAK2 KIT KMT2D KRAS MPL NPM1 NRAS
Column: alm-43-4-328-supple3.pdf-0-Genes
Caption: diagnostic panel testing stored in our institution’s internal database in the last 4 years (**Supplemental Data Table S1**)

Genes (8): RUNX1 SETD2 SF3B1 STAG2 TET2 TP53 U2AF1 WT1
Column: alm-43-4-328-supple3.pdf-0-Unnamed_1
Caption: diagnostic panel testing stored in our institution’s internal database in the last 4 years (**Supplemental Data Table S1**)

Paper: PMC9989530
